Paper: PMC9981268 (part 2 of 2)
Source: Rummagene, which extracts columns of genes from supplementary tables. Genes are given as human symbols even where the study used another organism, and not in the table's order.

Column: mmc6.xlsx-Mapped_RM_CSF_to_Brain_Atlas-Mapped_RM_Proteins_to_Human_Brain_Protein_Atlas
Caption: Supplemental Table S5
Genes (75): ABI3BP ACTB AGA AK1 ALDOA ALDOC ANXA5 APOD ATP5F1A ATRN C1S CD44 CDH15 CHI3L1 CKB COL6A1 COL6A2 CORO1A CP CTSD CTSL CYCS DCN DLST ENO1 ENPP2 EPDR1 F5 FBLN1 FERMT3 FHL1 FN1 FTH1 FTL GAPDH GGH GPLD1 HEXB HSP90AA1 HSPB1 HSPE1 IGFBP2 IGFBP7 LAMC1 LDHA LGALS3BP MDH1 MDH2 MYL12A NAGA NUCB1 OMD PFN1 PI16 PPIC PRDX3 PRDX5 RHOA RNASE6 SDF4 SERPINA3 SOD2 SOD3 SPOCK3 TAGLN TF THBS2 TPM4 TPP1 TTR TUBA1B TUBB WDR83OS YIPF3 YWHAQ

Column: mmc6.xlsx-Mapped_RM_CSF_to_Blood_Atlas-Mapped_RM_Proteins_to_Human_Blood_Protein_Atlas
Caption: Supplemental Table S5
Genes (29): ANG C5 C8A C8B C8G C9 CFD CHIT1 CKM COL3A1 CST6 F2 FABP4 FETUB FGG HGFAC ITIH3 KRT16 LCN1 LRG1 LYZ MMP2 MYL11 ORM1 PLG RNASE4 SERPINA5 SERPINA6 SERPINA7

Column: mmc7.xlsx-Mapped_AGM_CSF_to_Brain_Atlas-Mapped_AGM_Proteins_to_Human_Brain_Protein_Atlas
Caption: Supplemental Table S6
Genes (242): A2M ADA2 ADAMTS1 ADD1 ADGRL1 AGA AGRN AGT AK1 ALCAM ANK1 APEH APLP1 APLP2 APOD APOE APP ATP5F1A ATP6AP1 AXL B2M B4GAT1 BCAN BLVRB BPGM C1QB C1QC C1R C1S C3 CA2 CACNA2D1 CADM4 CAMK2A CAND1 CAPN1 CAT CD14 CD200 CD44 CD55 CDH13 CDH2 CHGA CHGB CHI3L1 CHL1 CLEC3B CLSTN1 CLU CNDP1 CNTFR CNTN1 CNTN2 COL1A1 COL1A2 COLEC12 CP CPE CPQ CRTAC1 CSF1 CSF1R CST3 CTBS CTSL CTSZ CTTN CUTA DAG1 DDAH1 DKK3 DMTN DNER DPP7 ECM1 EEA1 EFL1 ENDOD1 ENPP2 EPB41 EPHA4 EXTL2 EZR FAM3C FERMT3 FGFR1 FGFR2 FOLR1 FSTL1 FSTL3 FXYD1 GALE GFAP GFRA2 GGH GLIPR2 GLRX GOT1 GPLD1 GPR37 GPR37L1 GSTM5 HADHB HAPLN4 HAVCR2 HBQ1 HEBP1 HEXB ICAM1 IDS IGFBP2 IGFBP3 IGFBP4 IGFBP6 IGFBP7 IGSF8 ISLR ITIH5 KIAA1549L KLK6 L1CAM LAMP2 LCAT LGALS3BP LINGO1 LMAN2 LSAMP LTBP4 LY6H MAG MCAM MCMBP MEGF10 MEGF8 MINPP1 MMRN2 MPP1 NBL1 NCAM1 NCAM2 NCAN NDUFV2 NEGR1 NELL2 NEO1 NFASC NICOL1 NID1 NPC2 NPTX1 NPTXR NRCAM NSFL1C NTM NUCB1 OAF OLA1 OMD OMG OPCML PAM PCDH9 PCMT1 PCP4 PCSK1N PCSK2 PEDS1-UBE2V1 PGRMC1 PI16 PLBD2 PLD4 PLXDC2 PNOC PNP PODXL2 PRCP PRDX1 PRDX2 PRDX6 PRNP PROS1 PSAP PSMD5 PSME1 PTPRD PTPRZ1 PVALB PYGM QSOX1 RAD23A RANBP1 RAP1A RELN RNASE6 S100A9 SCG2 SCG3 SCG5 SDF4 SEMA7A SERPINA3 SERPINF1 SERPING1 SERPINI1 SLC2A1 SLC3A2 SLITRK1 SMOC1 SNCA SORL1 SPARC SPARCL1 SPATA20 SPOCK2 SPP1 SPTB SRI STIP1 STOM STX7 SULF2 SUSD2 SUSD5 TF TFRC TGFBI THBS1 THG1L THY1 TIMP1 TKFC TMEM198 TNFRSF21 TTR USP14 VCAM1 VCP VGF VSIG4 VWF WFIKKN2

Column: mmc7.xlsx-Mapped_AGM_CSF_to_Blood_Atlas-Mapped_AGM_Proteins_to_Human_Blood_Protein_Atlas
Caption: Supplemental Table S6
Genes (42): A1BG AFM AHSP APOB APOC3 C5 C6 C7 C9 CFD CFP CST6 F10 F12 F2 FABP4 GC HINT1 HPX IGFALS ITIH2 ITIH4 ITLN1 KLKB1 LRG1 LTF LYZ MMP2 ORM1 PCOLCE PF4V1 PGLYRP2 PLG PZP RETN S100A8 SERPINA4 SERPINA6 SERPINF2 SLC4A1 SPTA1 TP53I3

Column: mmc4.xlsx-AGM_raw_file-Gene_Names
Caption: Supplemental Table S3
Genes (723): A1BG A2M AAMDC ABI3BP ACAA2 ACADM ACADS ACADVL ACLY ACO2 ACP1 ACSL1 ACTA2 ACTN1 ACTN4 ACTR3 ACY1 ADA2 ADAMTS1 ADD1 ADD2 ADGRB1 ADGRL1 ADH1B ADSL AEBP1 AFM AGA AGRN AGT AHCY AHSG AIFM1 AK1 AK3 AKAP12 AKR1A1 AKR1B1 ALAD ALB ALCAM ALDH1A1 ALDH1A2 ALDH2 ALDOA ALDOC ALOX15 AMBP ANK1 ANXA1 ANXA11 ANXA5 ANXA6 ANXA7 APCS APEH APLP1 APLP2 APOA1 APOA2 APOA4 APOB APOC3 APOD APOE APOH APP APRT ARHGAP1 ARHGDIB ARSB ASAH1 ASPA ATP5F1A ATP5F1B ATP6AP1 ATP6AP2 ATRN AVP AXL AZGP1 B3GALNT1 B4GAT1 BANF1 BCAN BGN BLMH BLVRB BPGM BPNT2 BSG BTD C16orf89 C1QB C1QC C1QTNF5 C1R C1S C3 C4BPA C5 C6 C7 C8A C8B C8G C9 CA1 CA2 CACNA2D1 CACNA2D2 CADM3 CADM4 CALB1 CALD1 CALR CAMK2A CAND1 CAPG CAPN1 CAPNS1 CAPZB CARTPT CAT CBLN3 CBR1 CCN2 CCN3 CCT2 CCT3 CCT7 CCT8 CD109 CD14 CD163 CD200 CD38 CD44 CD55 CD59 CD5L CDC42 CDH1 CDH11 CDH13 CDH15 CDH2 CDH6 CFD CFHR5 CFI CFP CHGA CHGB CHI3L1 CHIT1 CHL1 CKM CLEC11A CLEC3B CLIC1 CLSTN1 CLSTN3 CLTC CLU CNDP1 CNDP2 CNN1 CNN3 CNRIP1 CNTFR CNTN1 CNTN2 CNTN6 CNTNAP4 COL12A1 COL14A1 COL1A1 COL1A2 COL6A2 COL6A3 COLEC12 COPS4 CORO1A COX5A COX7A2 COXFA4 CP CPE CPN2 CPNE1 CPQ CRABP1 CRIP2 CRISP3 CRKL CRTAC1 CRYZ CS CSF1 CSF1R CSN1S1 CSRP1 CST3 CST6 CTBS CTSD CTSL CTSS CTSZ CTTN CUTA DAG1 DBNL DCN DCTN2 DDAH1 DDI2 DECR1 DKK3 DLST DMTN DNER DNPEP DPP7 DPYSL2 DPYSL3 DSC1 DSP DSTN DUSP3 ECM1 ECM2 EEA1 EEF1A1 EEF1D EFEMP1 EFEMP2 EFHD2 EFL1 EHD2 EIF4A1 ENDOD1 ENO1 ENO2 ENO3 ENPP2 ENPP6 EPB41 EPB42 EPDR1 EPHA4 ERH ERICH6B ERN1 ESD ETFA ETFB EXTL2 EZR F10 F12 F2 F5 F9 FABP4 FABP7 FAHD2A FAM3C FASN FAT2 FBLN1 FBLN2 FBLN5 FBN1 FCN2 FERMT3 FETUB FGB FGFR1 FGFR2 FGG FHL1 FKBP2 FLNA FLNC FN1 FOLR1 FRZB FSCN1 FSTL1 FSTL3 FSTL4 FSTL5 FTL FUCA2 GALE GANAB GAS6 GC GCLC GDI2 GFAP GFRA2 GGH GLB1 GLIPR2 GLOD4 GLRX GMFG GNB1 GOLM1 GOT1 GOT2 GPD1 GPI GPLD1 GPR37 GPX1 GSN GSR GSTM4 GSTM5 GSTP1 H1-10 H1-3 H1-5 H2BC5 HABP2 HADHA HADHB HAPLN4 HAVCR2 HBD HBM HBQ1 HEBP1 HEXA HEXB HGFAC HINT1 HK1 HNRNPA2B1 HNRNPD HNRNPK HPRT1 HPX HRG HSP90AB1 HSPA12A HSPA13 HSPA4 HSPA5 HSPA8 HSPA9 HSPB1 HSPD1 HSPG2 HTRA1 ICAM1 ICAM5 IDH1 IDH2 IDH3A IDS IGF1 IGFALS IGFBP2 IGFBP3 IGFBP4 IGFBP6 IGFBP7 IGSF8 IL1RAP IL6ST ISLR ISYNA1 ITIH1 ITIH2 ITIH3 ITIH4 ITIH5 ITLN1 ITM2B JCHAIN KHSRP KIAA1549L KIT KLK6 KLKB1 KNG1 KRT14 KRT27 KRT5 KRT72 KRT9 L1CAM LAMA2 LAMB1 LAMC1 LAMP1 LAMP2 LAP3 LASP1 LCAT LCN15 LCP1 LGALS1 LGALS3 LGALS3BP LIMS1 LINGO1 LMAN2 LMNA LPA LPP LRG1 LRP1 LRRC4B LRRN1 LTBP4 LTF LUM LY6H LYZ MAG MAN1A1 MAN2A1 MAN2A2 MAN2B1 MANBA MAP4 MAPRE1 MASP1 MAT2A MAT2B MBL2 MBP MCAM MCMBP MDH1 MDH2 MEGF10 MEGF8 MINPP1 MMP2 MMRN2 MPO MPP1 MPST MSN MYH1 MYH9 MYL1 MYL4 MYOC NAGA NAGK NAP1L1 NAP1L4 NAPRT NBL1 NCAM1 NCAM2 NCAN NDUFS3 NDUFV2 NEGR1 NELL2 NEO1 NFASC NICOL1 NID1 NID2 NIT2 NPC2 NPEPPS NPTN NPTX1 NPTX2 NPTXR NRCAM NRXN2 NSFL1C NTM NTNG1 NUCB1 NUCLEOLIN OAF OGDH OGN OLA1 OLFML3 OMD OMG OPCML ORM1 P4HB PAFAH1B3 PALLD PAM PAPLN PARK7 PCBD1 PCBP1 PCDH1 PCDH9 PCMT1 PCOLCE PCP4 PCSK1N PDHB PDIA3 PDIA4 PDLIM1 PDLIM5 PDLIM7 PDXK PEDS1 PF4V1 PFN1 PGK2 PGLYRP2 PGM1 PGP PGRMC1 PI16 PIK3IP1 PKLR PLBD2 PLD3 PLD4 PLEC PLG PLP1 PLTP PLXDC1 PLXDC2 PLXNB2 PNOC PNP PODXL2 POMGNT1 PPBP PPP1CB PPP1R12A PPP2CA PRCP PRDX1 PRDX2 PRDX3 PRDX5 PRDX6 PRELP PRKCSH PRNP PROC PROS1 PSAP PSMA3 PSMA4 PSMA7 PSMB3 PSMB6 PSMC3 PSMD11 PSMD2 PSMD5 PSMD9 PSME1 PSME2 PTGDS PTPRD PTPRF PTPRG PTPRN PTPRS PTPRZ1 PVALB PYGB PYGM PZP QSOX1 RAB1B RAC1 RAD23A RAN RANBP1 RAP1A REG1B RELN RETN RGMA RHOA RNASE4 RNASE6 RNASET2 RNF123 RPSA RTN4RL2 S100A8 S100A9 SAA4 SCG2 SCG3 SCG5 SCRG1 SDF4 SDHB SELENBP1 SEMA7A SERPINA1 SERPINA3 SERPINA4 SERPINA5 SERPINA6 SERPINA7 SERPINB1 SERPIND1 SERPINE2 SERPINF1 SERPINF2 SERPING1 SERPINH1 SERPINI1 SEZ6 SEZ6L SH3BGRL SHBG SIAE SLC25A6 SLC2A1 SLC3A2 SLC4A1 SLITRK1 SMOC1 SNCA SNED1 SOD1 SOD2 SOD3 SORBS2 SORD SORL1 SORT1 SPARC SPARCL1 SPATA20 SPINK1 SPOCK2 SPOCK3 SPON1 SPP1 SPTA1 SPTAN1 SPTB SPTBN1 SRI ST13 STIP1 STMN1 STOM STX7 SUSD2 SUSD5 SYNCRIP TAGLN TAGLN2 TALDO1 TCN2 TF TFAM TFRC TGFBI TGM2 THBS1 THG1L THY1 TIMP1 TKFC TKT TLN1 TMEM132A TNFRSF21 TNR TNXB TP53I3 TPI1 TPM1 TPP1 TPPP3 TREM2 TST TTN TTR TUBA1B TUBB TUBB4B TUFM TXNDC17 UBA1 UCHL1 UGP2 UQCRC2 USP14 USP5 VAT1 VCAM1 VCAN VCL VCP VDAC2 VGF VIM VMO1 VSIG4 VTN VWF WDR1 WFIKKN2 YWHAB YWHAE YWHAZ

Column: mmc4.xlsx-ttest_AGM4_vs_C-Gene_names
Caption: Supplemental Table S3
Genes (172): A2M ADA2 ADD1 ADGRL1 AGA AGRN AGT AHSP AK1 ALCAM ANK1 APLP2 APOB APOC3 AXL B2M B4GAT1 BLVRB C1QB C1QC C1R C1S C3 C7 CACNA2D1 CADM4 CAND1 CCN3 CD44 CFD CHGB CHI3L1 CKM CLSTN1 CLU CNDP1 CNTFR CNTN1 CNTN2 COL14A1 COL1A1 COL1A2 COLEC12 CPN2 CPQ CRISP3 CRTAC1 CSF1 CSF1R CST3 CTBS CTSL CTSZ CTTN DDAH1 DMTN DNER DPP7 DSP ENO3 ENPP2 ERICH6B EXTL2 FABP4 FBN1 FGFR2 FSTL1 GGH GOT1 GPR37 GPX1 GSTM5 HAPLN4 HEBP1 HEXB HINT1 IDS IGFBP4 IGFBP7 ITIH5 KLK6 LAMP2 LGALS3BP LINGO1 LMAN2 LRG1 LSAMP LYZ MAG MCAM MEGF8 MINPP1 MMP2 MMRN2 NBL1 NCAM2 NCAN NDUFV2 NEGR1 NELL2 NEO1 NFASC NICOL1 NID1 NPTX1 NRCAM NSFL1C NTM OLA1 OMD OPCML PAM PCMT1 PCOLCE PEDS1-UBE2V1 PF4V1 PGRMC1 PI16 PLBD2 PLD4 PLXDC2 PODXL2 PRCP PRDX1 PRDX2 PRDX6 PROC PROS1 PSME1 PTPRD PTPRZ1 QSOX1 RAD23A RANBP1 RAP1A REG1B RELN RNASE6 S100A8 S100A9 SCG5 SDF4 SEMA7A SERPINA5 SERPINF1 SERPINI1 SLC4A1 SMOC1 SNCA SORL1 SPARC SPARCL1 SPATA20 SPOCK2 SPP1 SPTA1 SPTB SRI STIP1 STX7 SULF2 SUSD2 TF TGFBI THBS1 THY1 TIMP1 TNFRSF21 VCP VMO1 VSIG4 VWF

Column: mmc4.xlsx-ttest_AGM3_vs_C-Gene_names
Caption: Supplemental Table S3
Genes (126): ADGRL1 AGT ALCAM ANK1 APEH APLP1 APOB APOD APOE APP ATP6AP1 B2M B4GAT1 BCAN BLVRB BPGM CACNA2D1 CADM4 CAT CCN3 CD14 CD200 CD44 CD55 CDH13 CDH2 CHGA CHGB CHL1 CLEC3B CLU CNDP1 COL6A3 CSF1R CST3 CST6 CTBS CUTA DAG1 DDI2 DKK3 ECM1 ENDOD1 EPB41 EPB42 EPHA4 F10 FABP4 FAM3C FGFR1 FGFR2 FSTL1 FSTL3 FXYD1 GPR37L1 HADHB HAVCR2 ICAM1 IGFBP2 IGFBP3 IGFBP4 IGFBP6 IGFBP7 IGSF8 ISLR ITIH1 KIAA1549L KLK6 LAMP2 LCAT LGALS3BP LMAN2 LRG1 LSAMP LY6H LYZ MEGF10 MMRN2 MPP1 NBL1 NCAM1 NEGR1 NEO1 NPC2 NPTXR NRCAM NTM NUCB1 OAF OMG OPCML PCDH9 PCSK1N PCSK2 PLXDC2 PNOC PNP PRNP PSAP PZP REG1B RETN RNASE6 SCG2 SCG3 SCG5 SERPINA3 SLC2A1 SLC4A1 SPARCL1 SPATA20 SPON1 SPP1 SPTA1 SPTB STOM SULF2 SUSD5 THY1 TIMP1 TNFRSF21 TP53I3 TTR VGF VMO1 VSIG4

Column: mmc4.xlsx-ttest_AGM2_vs_C-Gene_names
Caption: Supplemental Table S3
Genes (136): A1BG AFM AGA AGT AHSP ALB APEH APLP1 APLP2 APOD APOE APP ATP5F1A ATP6AP1 B2M B4GAT1 BPGM C1QB C3 C5 C9 CADM4 CAPN1 CAT CD14 CD44 CDH2 CFH CHGA CHGB CHL1 CLEC3B CLU CNDP1 COL6A3 CP CPE CSF1R CST3 CST6 CTTN CUTA DAG1 DDI2 DKK3 DMTN ECM1 EEA1 EPB42 ERN1 F10 F2 F5 FAM3C FERMT3 FSTL3 GALE GC GFAP GPX1 HBM HBQ1 HEBP1 HPX ICAM1 IGFALS IGFBP2 IGFBP6 IGFBP7 ISLR ITIH2 ITIH4 ITLN1 KLK6 KLKB1 L1CAM LAMP2 LGALS3BP LTBP4 LTF LYZ MCMBP MPP1 MYL4 NBL1 NCAM1 NDUFV2 NEGR1 NPC2 NPTX1 NPTXR NRCAM NTM OMG ORM1 PCMT1 PCSK1N PEDS1-UBE2V1 PGLYRP2 PLG PLXDC2 PNP PRNP PSAP PSMD5 PZP RAD23A RETN S100A9 SCG2 SCG3 SCG5 SERPINA3 SERPINA4 SERPINA6 SERPINF2 SERPING1 SLC2A1 SLC3A2 SLC4A1 SPARC SPARCL1 SPP1 STOM SULF2 SUSD2 TF THG1L THY1 TMEM198 TP53I3 TTR USP14 VCP VGF WFIKKN2

Column: mmc4.xlsx-ttest_AGM1_vs_C-Gene_names
Caption: Supplemental Table S3
Genes (73): ADAMTS1 ADGRL1 AFM AK1 ALOX15 ANK1 APEH B2M BLVRB BPGM C1QB C3 C6 C8A C8B CA2 CAMK2A CAT CCN2 CCN3 CFP DDI2 EFL1 EPB41 EPB42 EZR F10 F12 F2 FOLR1 FSTL3 GFAP GFRA2 GLIPR2 GLRX GPLD1 GSTM5 ICAM1 IGF1 ITIH4 ITLN1 KIAA1549L LINGO1 LMAN2 LTF MPP1 NDUFV2 NICOL1 PCP4 PGK2 PNP PRDX2 PROC PSMD5 PVALB PYGM RETN S100A8 S100A9 SLC2A1 SLC4A1 SLITRK1 SPTA1 SPTB STOM SUSD5 TFRC THG1L TKFC TP53I3 VCAM1 VMO1 VSIG4

Column: mmc3.xlsx-RM_raw_file-Gene_Names
Caption: Supplemental Table S2
Genes (592): A1BG ABI3BP ACAA2 ACAD10 ACADM ACADS ACADVL ACE ACLY ACO2 ACSL1 ACTB ACTN4 ACTR3 ACY1 ACYP2 ADA2 ADD1 ADGRB1 ADGRL1 AEBP1 AFM AGA AGRN AGT AHCY AHSG AIFM1 AK1 AKR1A1 AKR1B1 AKR1B10 ALB ALCAM ALDH1A1 ALDH6A1 ALDOA ALDOC ALOX15 AMBP ANK1 ANXA11 ANXA2 ANXA5 ANXA6 APCS APLP1 APLP2 APOA1 APOA4 APOB APOC2 APOD APOE APOH APP ARHGDIB ATIC ATOX1 ATP5F1A ATP5F1B ATP6AP1 ATRN AXL AZGP1 B3GALNT1 BCAN BGN BLVRB BPGM BTD C1QA C1QB C1QC C1QTNF5 C1R C1S C3 C5 C7 C8A C8B C8G C9 CA1 CA2 CACNA2D1 CACNA2D2 CADM3 CADM4 CALB1 CALM3 CAND1 CAPG CAPN1 CAPZB CAT CBLN3 CBR1 CCT3 CCT7 CCT8 CD109 CD14 CD163 CD44 CD55 CD5L CDH1 CDH11 CDH13 CDH15 CDH2 CDH4 CDH6 CFB CFD CFH CFHR5 CFI CFL1 CFP CHGA CHGB CHI3L1 CHIT1 CHL1 CHRD CHST10 CKB CKM CLEC3B CLIC1 CLSTN1 CLSTN3 CLTC CLU CNDP1 CNTN1 CNTN2 CNTN6 CNTNAP4 COL12A1 COL14A1 COL18A1 COL1A1 COL1A2 COL3A1 COL6A1 COL6A2 COL6A3 COLEC12 CORO1A COX5A COXFA4 CP CPE CPN2 CPNE1 CRTAC1 CRYAB CSF1 CSN1S1 CST6 CSTB CTSL CTSZ CTTN CUTA DAG1 DCC DCN DDAH1 DDI2 DDT DECR1 DHDH DHODH DKK3 DLAT DLST DMTN DNER DPP7 DSC3 DSP DSTN ECHS1 ECM1 ECM2 EEF1A1 EFEMP1 ENDOD1 ENO1 ENO2 ENO3 ENPP2 EPB41 EPB42 EPDR1 EPHA4 ETFA ETFB EXTL2 F10 F12 F2 F5 FABP4 FABP7 FAM3C FASN FAT2 FBLN1 FBLN2 FBLN5 FBN1 FCN3 FERMT3 FETUB FGA FGB FGFR1 FGFR2 FGG FHL1 FKBP2 FLNA FN1 FOLR1 FRZB FSTL4 FSTL5 FTL FUCA1 FUCA2 GALNS GANAB GAPDH GAS6 GC GCLC GDI2 GFRA2 GGH GLB1 GLIPR2 GLRX GM2A GNB1 GOLM1 GOT1 GOT2 GPC1 GPD1 GPI GPLD1 GPR37 GPX1 GPX3 GSN GSR GSS GSTM5 GSTP1 H1-2 H2BC5 HADHA HADHB HBM HBQ1 HEXA HEXB HGFAC HNRNPA2B1 HNRNPK HNRNPR HPRT1 HPX HRG HSP90AA1 HSP90B1 HSPA5 HSPA8 HSPA9 HSPB1 HSPD1 HSPG2 HTRA1 ICAM1 IDH1 IDH2 IDH3A IDS IGFALS IGFBP2 IGFBP3 IGFBP4 IGFBP6 IGFBP7 IGSF8 IL1RAP IL6ST ISLR ITIH1 ITIH2 ITIH3 ITIH4 ITIH5 ITLN1 ITM2B JCHAIN KLK6 KLKB1 KNG1 KRT16 KRT5 KRT9 L1CAM LAMA2 LAMB1 LAMC1 LAMC3 LAMP1 LAMP2 LAP3 LCAT LCP1 LDHA LDHB LGALS3BP LINGO1 LMAN2 LPA LPP LRG1 LRP1 LRRC4B LRRN1 LSAMP LTBP4 LTF LUM LYVE1 LYZ MAN1A1 MAN2A1 MAN2A2 MAPRE1 MASP1 MBP MCAM MDH1 MDH2 MEGF8 METRN MFGE8 MMP2 MPP1 MPST MSN MUCL1 MYH1 MYH9 MYL1 MYL4 MYL6 MYOC NCAM1 NCAM2 NCAN NEGR1 NELL2 NEO1 NFASC NID1 NID2 NIT2 NME2 NPC2 NPEPPS NPTN NPTX1 NPTXR NRCAM NRXN1 NRXN2 NRXN3 NSFL1C NTM NTNG1 NUCB1 NUCLEOLIN OAF OGDH OGN OLA1 OMD OMG OPCML ORM1 P4HB PAEP PALLD PAM PARK7 PARP6 PCBP1 PCDH1 PCDH9 PCOLCE PCSK1N PCSK5 PDLIM1 PDYN PEBP1 PEBP4 PEPD PFN1 PGD PGK1 PGLYRP2 PGM1 PHB1 PIK3IP1 PKLR PLBD2 PLD3 PLD4 PLG PLTP PLXDC1 PLXDC2 PLXNB2 PNOC PPA1 PPBP PPIB PPIC PRCP PRDX2 PRDX3 PRDX5 PRDX6 PRELP PRKCSH PROS1 PSAP PSMA3 PSMD11 PSMD2 PSMD5 PSME1 PTPA PTPRD PTPRF PTPRG PTPRN PTPRN2 PTPRS PTPRZ1 PVALB PYGB PYGM PZP QDPR QSOX1 RAB11A RAB8A RAC1 RAD23A RAN RANBP1 RAP1B RELN RETN RGMA RNASE4 RNASET2 RNF123 RTN4RL2 S100A8 S100A9 SAA2 SAA4 SCG2 SCG3 SCN2A SDHB SELENBP1 SEMA4B SEMA7A SERPINA1 SERPINA3 SERPINA4 SERPINA5 SERPINA6 SERPINA7 SERPINB1 SERPIND1 SERPINE2 SERPINF1 SERPINF2 SERPING1 SERPINI1 SEZ6 SEZ6L SGSH SH3BGRL SHBG SHISA6 SIAE SLC2A1 SLC3A2 SLC4A1 SLIT1 SMOC1 SNCA SNED1 SOD1 SOD2 SOD3 SORBS2 SORCS3 SORL1 SORT1 SPARC SPARCL1 SPOCK3 SPON1 SPP1 SPTA1 SPTB SPTBN1 SRI ST13 STIP1 STOM STX7 SUSD5 TAGLN TAGLN2 TALDO1 TCN2 TF TGFBI TGM2 THBS1 THBS2 THY1 TIMP1 TIMP2 TKT TLN1 TMEM132A TMEM59L TMOD1 TNFRSF21 TNR TNXB TPI1 TPM1 TPM3 TPM4 TPP1 TST TTR TUBA1B TUFM TXN TXNDC17 UBE2N UBE2V1 USP5 VCAM1 VCAN VCL VDAC2 VGF VIM VMO1 VSIG4 VTN VWF WDR1 WDR83OS WFIKKN2 YWHAB YWHAE YWHAQ YWHAZ ZYX

Column: mmc3.xlsx-ttest-RM4_vs_C-Gene_names
Caption: Supplemental Table S2
Genes (54): ACTB ALDOC ANXA5 APOD ATP5F1A CDH15 CKB COL6A1 COL6A2 CST6 CTSL DCN DLST ENPP2 EPDR1 F5 FABP4 FBLN1 FETUB FHL1 FTL GAPDH H1-2 H2AC12 HEXB HSPB1 IGFBP2 IGFBP7 KRT16 LAMC1 LCN1 MDH1 MDH2 MMP2 MUCL1 MYH1 MYL1 MYL11 NAGA OMD PFN1 PRDX3 PRDX5 RNASE4 SDF4 SERPINA5 SERPINA6 SHBG SOD2 SOD3 SPOCK3 TAGLN TUBA1B WDR83OS

Column: mmc3.xlsx-ttest-RM3_vs_C-Gene_names
Caption: Supplemental Table S2
Genes (29): ABI3BP ACTB ALDOC C5 C8A C8B C8G CP DCN FABP4 FERMT3 FGG FTL H1-2 ITIH3 KRT16 LYZ MDH2 MYL1 PFN1 PI16 PLG PPIC PRDX3 RHOA SERPINA3 SERPINA7 TTR TUBA1B

Column: mmc3.xlsx-ttest-RM2_vs_C-Gene_names
Caption: Supplemental Table S2
Genes (49): ABI3BP ACTB AGA ALDOC APOD ATRN C1S CD44 CFD CHI3L1 COL3A1 CORO1A CP DCN ENPP2 EPB42 F2 FABP4 FHL1 FN1 FTL GAPDH GGH GPLD1 H1-2 H2AC12 HEXB HGFAC HSPB1 IGFBP7 KRT16 LAMC1 LCN1 LGALS3BP LYZ MDH2 MMP2 MYH1 NUCB1 PFN1 PPIC PRDX3 SDF4 SERPINA5 THBS2 TPM4 TPP1 TUBA1B YIPF3

Column: mmc3.xlsx-ttest-Rm1_vs_C-Gene_names
Caption: Supplemental Table S2
Genes (43): ACTB AK1 ALDOA APOD C1S C5 C9 CFD CHIT1 CKM CORO1A CP DCN ENO1 ENPP2 F5 FABP4 FETUB FTL GAPDH H1-2 HSP90AA1 IGFBP7 ITIH3 KRT16 LDHA LRG1 MDH2 MMP2 MYL11 MYL12A NAGA ORM1 PFN1 PLG PPIC SERPINA3 SERPINA5 TAGLN TF TPM4 TUBA1B YWHAQ
